Paper: PMC11276148
Source: Rummagene, which extracts columns of genes from supplementary tables. Genes are given as human symbols even where the study used another organism, and not in the table's order.

Column: genes-15-00880.nxml-Table_1-Abbreviations
Genes (20): DDB2, WDR74, PIAS4, VHL, NSMCE2, CCNF, WDR90, WRNIP1, E4F1, WDR4, UBE2E3, BRAP, CSTF1, RNF34, NUP37, SKIC8, PRPF4, TBC1D31, WDHD1, THOC3
